Gene lists read by software from the paper's tables and supplementary files (Rummagene). Names were converted to human gene symbols, whatever the organism studied; row order is not kept.

Genes (1138): AAK1, ABCC8, ABHD16B, ABI1, ABI2, ABTB3, ACADM, ACAN, ACBD6, ACER3, ACIN1, ACOT7, ACTL6A, ACTN1, ACTN4, ACTR3, ADAM2, ADAMTS20, ADAMTSL1, ADAP1, ADARB2, ADCK1, ADCK5, ADCY2, ADGRB3, ADGRD1, ADH5, ADK, AFAP1, AFF3, AGBL1, AGBL4, AGBL5, AGO1, AHSP, AJAP1, AJM1, AK5, ALDH9A1, ALG6, AMBRA1, ANAPC1, ANK1, ANK3, ANKAR, ANKFY1, ANKRD17, ANKRD42, ANKRD6, ANKS1B, ANO10, ANTXR1, AP1S1, AP2A1, APBB2, APOA2, APOA5, ARC, ARFGAP2, ARHGAP22, ARHGAP23, ARHGAP5, ARHGAP8, ARHGEF18, ARHGEF28, ARL6IP1, ARMC12, ARMH3, ARPC1B, ARPC2, ARPC3, ASCC1, ASCC3, ASCL3, ASF1A, ASS1, ASTN1, ATF4, ATF7IP, ATG13, ATP11A, ATP5F1A, ATP6V0D1, ATP6V1G2, ATP8B1, ATXN1, ATXN2L, ATXN7L1, AUP1, AURKB, AVEN, AXIN2, B4GALNT2, B4GALT4, BACH2, BARHL2, BAZ1A, BCAS3, BCL2, BCL6, BCL7C, BCL9, BHLHE41, BICC1, BICD1, BICRA, BLOC1S1, BLVRA, BMPR1B, BMPR2, BOD1L1, BOP1, BRDT, BRINP1, BRIX1, BZW1, C1QTNF7, CA3, CA6, CAB39, CACNA1A, CACNA1I, CACNA2D1, CACNA2D3, CACYBP, CADM2, CADPS2, CALM1, CALM2, CALR, CAMK1, CAMTA1, CANX, CAP1, CAPN14, CAPZB, CAST, CATSPER2, CATSPERG, CBX3, CCDC171, CCDC178, CCDC192, CCDC27, CCDC91, CCM2, CCN1, CCNA2, CCNB1, CCND2, CCNE2, CCNL1, CCR10, CCSER1, CCSER2, CCT3, CCT4, CCT6A, CD44, CDC37, CDC42, CDC50A, CDH18, CDH2, CDH4, CDH6, CDKAL1, CDX2, CEP104, CEP128, CEP85, CEP85L, CERS5, CES5A, CFAP46, CFAP61, CFAP65, CFAP70, CHCHD6, CHD4, CHD8, CHMP2A, CHMP4B, CHRM3, CHRM4, CHST11, CKB, CKMT1A, CLASP2, CLASRP, CLDN14, CLK1, CLSPN, CLSTN2, CLTC, CMIP, CMSS1, CNOT1, CNPY2, CNTN6, CNTNAP1, CNTNAP2, CNTNAP5, CNTROB, COBL, COL11A1, COL18A1, COL1A1, COL1A2, COL25A1, COL5A1, COL5A2, COL6A2, COL9A3, COPB1, COPS2, COPS4, CORIN, CPNE8, CPQ, CPSF1, CPVL, CPXM2, CRAT, CREBRF, CRISPLD1, CRYBG1, CSDE1, CSGALNACT1, CSMD1, CSMD3, CSNK2A1, CSNK2B, CSRP1, CTBP2, CTDSP1, CTDSPL, CTNNA2, CTNNB1, CTNND1, CTNND2, CUEDC1, CUL5, CUTA, CWC15, CYLD, CYTIP, DAAM2, DAB1, DAB2, DAPK2, DARS1, DAZAP2, DCC, DCN, DCPH1, DCTD, DDAH1, DDB1, DDX17, DDX39B, DDX5, DDX54, DEFB126, DEK, DENND4C, DENND5B, DEPDC1B, DES, DFFB, DGLUCY, DIAPH3, DIP2B, DMTN, DNAH10, DNAJB11, DNAJC22, DNAJC7, DNAJC8, DNER, DOCK1, DOCK8, DOK5, DOK6, DPP10, DPYD, DPYSL4, DSG2, DYNC1H1, DYNC1I1, DYNC2H1, DYNC2I1, EEF1B2, EEF1G, EEFSEC, EGFR, EHBP1, EHHADH, EIF1, EIF2A, EIF2S2, EIF3D, EIF3E, EIF3G, EIF3H, EIF4B, EIF4G2, EIF5, EIF5A, EIF5A2, ELF1, ELMO1, ELSPBP1, EMG1, ENO1, ENPEP, ENPP1, ENTHD1, EPHA5, EPN1, EPS15, ERCC8, ERP29, ERP44, ESRRG, ETF1, ETHE1, ETNK2, EXTL3, EYS, EZR, FAH, FAM171A2, FAM178B, FAM228B, FAN1, FARP1, FBLN1, FBRSL1, FBXO11, FBXO33, FBXO36, FCER1G, FCHSD2, FCN1, FECH, FGD5, FGF12, FILIP1, FIP1L1, FKBP8, FN1, FNIP1, FOXA2, FOXD2, FOXN2, FOXP4, FRMD1, FSCN1, FSTL4, FTCDNL1, FUBP1, FUZ, FYN, G2E3, GABARAP, GABRB1, GABRR1, GAL3ST1, GALNT14, GALNT18, GALNTL6, GAS7, GATA2, GATA6, GBP6, GCLC, GDF1, GDI2, GDPD4, GFRA2, GGNBP2, GHDC, GHITM, GIPC2, GK5, GLB1L3, GLCCI1, GLP2R, GLRA3, GLT8D1, GMDS, GMPS, GNA12, GNAI2, GNAO1, GNE, GNG7, GOT2, GPBP1, GPC5, GPC6, GPR20, GRID1, GRID2, GRIK2, GRM5, GRM7, GRM8, GSE1, GSK3A, GSN, GSPT1, GSR, GTF3C1, GUCY1A2, GYPC, HADH, HARS1, HBS1L, HCRT, HDAC1, HDGFL3, HERC6, HERPUD1, HEY2, HIF1A, HIGD1A, HINT1, HIP1R, HIPK3, HK1, HKDC1, HMGCS1, HMGXB3, HNRNPA1, HNRNPA2B1, HNRNPA3, HNRNPAB, HNRNPC, HNRNPD, HNRNPH1, HNRNPH3, HNRNPL, HNRNPM, HNRNPR, HNRNPUL1, HNRNPUL2, HOMER3, HPSE2, HSP90B1, HSPA9, HSPD1, HTRA2, IDH1, IGFBP5, IGSF21, IK, IL1RAP, IL22RA1, IMMP1L, IMMP2L, IMPDH2, IMPG1, INCENP, INSYN1, IQCK, IRF1, ISM1, IST1, ITGA4, ITGA8, ITGA9, ITGAE, ITIH2, ITM2B, ITM2C, IVNS1ABP, JADE2, JAK1, JAKMIP3, JUP, KAT6B, KAZN, KCNAB3, KCND3, KCNH5, KCNIP4, KCNK15, KCTD21, KCTD9, KDM4C, KDM5B, KDM6B, KHDRBS2, KHDRBS3, KIAA1671, KIF21A, KIF2A, KIF3A, KIN, KLHL29, KRT8, KRT9, KTN1, L3MBTL4, LAMA1, LAMB4, LAMP3, LCOR, LDLRAD2, LELP1, LGALS3BP, LILRB3, LMAN2, LMNB2, LMOD1, LMOD3, LPIN2, LRRC47, LRRC4C, LRRCC1, LRRFIP1, LRRK1, LRRK2, LSR, LTBP1, LUC7L3, LUZP2, LYN, LYPD6B, MACROD2, MAD1L1, MAGI1, MAGI2, MALRD1, MAN1A2, MANF, MAP2K2, MAP3K10, MAP3K5, MAP7, MAP7D1, MAP9, MAPK3, MAPK4, MAPK6, MARCKSL1, MARS2, MAST1, MATR3, MAZ, MBP, MC5R, MCM7, MCM9, MCTP1, MDK, ME2, ME3, MEA1, MEGF11, METAP2, METRNL, METTL25, MFAP1, MFSD2A, MGAT4C, MGMT, MGST2, MITF, MLF2, MMADHC, MME, MOB1A, MOB3B, MOV10, MRPL1, MRPL18, MSI2, MTUS2, MVP, MX2, MXD3, MYH11, MYH9, MYL9, MYLK, MYO10, MYO18A, MYO1A, MYO1E, MYO3A, MYRIP, MYT1L, N4BP1, NAA38, NAA50, NAB2, NANS, NAP1L1, NASP, NAV1, NAV2, NBEA, NCBP1, NCKAP5, NCOA1, NCOA5, NCOR2, NDUFA2, NDUFS1, NDUFS2, NDUFS3, NECTIN2, NEDD1, NEGR1, NEK6, NELL1, NEO1, NEUROD2, NF1, NFE2L1, NFE2L2, NFS1, NIP7, NKAIN2, NKAIN3, NKTR, NLRP12, NOG, NR1D1, NR1H4, NR1I2, NRAS, NRDC, NRG3, NRXN1, NT5C3A, NTM, NUCKS1, NUGGC, NUMB, NUP210, NUTF2, NXN, NXPH1, OAS1, OAZ1, OBSCN, OC90, OCA2, ODF2, OGA, OGDH, OGFRL1, OGG1, OPCML, OPTN, OSBPL1A, OSBPL3, OSBPL8, OSBPL9, OST4, P4HA1, P4HTM, PABPC1, PABPN1, PADI1, PAFAH1B1, PAFAH1B2, PAK1, PAK5, PAPOLA, PAQR5, PARD3B, PARVA, PATJ, PAX2, PCBP2, PCDH15, PCDH9, PCLO, PCSK2, PCSK5, PCSK6, PDE10A, PDE4B, PDE4D, PDE9A, PDIA3, PDSS2, PDZD2, PDZRN3, PDZRN4, PEA15, PEAK1, PEBP4, PEPD, PEX5L, PFDN5, PFN1, PGAM1, PGLYRP3, PHAX, PHB2, PHF1, PHF21B, PHF23, PHPT1, PHYKPL, PIAS1, PIBF1, PICALM, PIK3CA, PIK3R4, PIM1, PIN1, PITPNA, PKHD1, PKM, PKP4, PLBD1, PLCB1, PLCB4, PLCH2, PLEC, PLEKHO2, PLXDC2, PLXNA2, PMS1, PNMA8A, PNN, POFUT3, POLR2G, POLR2H, POP5, POT1, POU2F1, POU3F1, POU4F1, PPM1G, PPM1H, PPP1CC, PPP1R9B, PPP2CA, PPP2R2C, PPP2R5D, PPP4C, PPP4R3B, PPTC7, PPWD1, PRELID1, PREX1, PRICKLE2, PRKAR1A, PRKCA, PRKCE, PRKCH, PRKG1, PRKN, PRMT3, PRPF8, PRR16, PRR5, PSMA4, PSMA5, PSMB8, PSMC6, PSMD2, PSMD3, PSMD4, PSMD6, PSMD7, PTEN, PTGES3, PTK2, PTMA, PTPRD, PTPRG, PTPRS, PTPRT, PTPRZ1, PUS1, PXDN, QDPR, QRICH1, QSER1, QTGAL, RAB11A, RAB11FIP5, RAB1A, RAB21, RAB5C, RABGGTB, RACK1, RAD21, RAD23B, RAD50, RALYL, RAMAC, RANBP6, RAP2A, RAPGEF2, RAVER2, RBFOX1, RBFOX3, RBM19, RBM20, RBM39, RBM5, RBMS3, RCC2, RCOR3, RDH5, RECQL, REEP3, RERE, RFC4, RFTN1, RFX2, RGL1, RHOA, RIC3, RING1, RIOK3, RNF10, RNF13, RNF180, RNF181, RNF19B, RNPC3, ROBO2, ROMO1, ROR1, RPF1, RPL11, RPL19, RPL23, RPL27, RPL3, RPL8, RPP21, RPS11, RPS14, RPS19, RPS3, RPS3A, RPS9, RPTOR, RSRC2, RTF1, RWDD1, S100A6, SAFB, SAMD12, SARNP, SAXO1, SAXO2, SCAF8, SCLT1, SCX, SDHAF4, SDHB, SEC62, SEC63, SEMA5A, SEPTIN10, SEPTIN9, SERBP1, SERINC2, SETD6, SEZ6L, SF3B1, SF3B3, SFPQ, SGCG, SGCZ, SGIP1, SHANK3, SHC3, SHCBP1, SIPA1L1, SIPA1L3, SKIDA1, SKP1, SLC12A5, SLC16A7, SLC16A9, SLC22A1, SLC22A23, SLC25A3, SLC27A4, SLC30A6, SLC35F1, SLC35F4, SLC36A4, SLC39A11, SLC41A3, SLC44A5, SLC4A10, SLC6A11, SLC7A1, SLC7A14, SLC7A7, SLC9A2, SLCO4A1, SLIRP, SLIT3, SLX9, SMARCA5, SMARCE1, SMC4, SMIM1, SMIM17, SMOC1, SMOC2, SNCA, SNRPD2, SNU13, SNW1, SNX1, SNX2, SNX29, SNX3, SNX6, SON, SORCS3, SORT1, SOX10, SP3, SPARC, SPATA16, SPATS2L, SPCS1, SPCS3, SPEG, SPI1, SPMIP7, SPNS3, SPOCK3, SPPL2A, SPTAN1, SREBF2, SRF, SRP19, SRP54, SRPRA, SRSF1, SRSF5, SRSF7, SSB, SSR2, ST8SIA6, STARD13, STAT1, STAT3, STK24, STK32C, STK39, STMN1, STRAP, STRC, STRN3, STT3A, STX1B, STX7, STXBP6, SUCLA2, SUCO, SUPT3H, SUPT5H, SURF2, SV2C, SYNJ2, TAF15, TAF4B, TAFA2, TAMM41, TANC2, TAOK3, TAPT1, TASP1, TAX1BP3, TBC1D4, TBCE, TBX6, TCEANC2, TCF4, TCF7L1, TCFL5, TCP1, TDRD10, TDRD7, TENM2, TENT4B, TERF2, TERF2IP, TEX14, TEX35, TFAP2A, TGFBR3, TGS1, THRA, THRAP3, THRB, THSD4, TIA1, TIMM13, TLN2, TM9SF2, TMA16, TMBIM6, TMC1, TMCC3, TMCO4, TMCO6, TMED2, TMEM132B, TMEM132D, TMEM135, TMEM150A, TMEM158, TMEM184B, TMEM207, TMEM225, TMEM235, TMEM65, TMEM88, TOMM70, TOP1, TOP2A, TOP2B, TOPBP1, TP73, TPM1, TPM2, TPM3, TPM4, TPRG1, TRA2B, TRAM1, TRANK1, TRAPPC1, TRAPPC3, TRAPPC5, TRIM28, TRIR, TRPC4, TRPC4AP, TRPM3, TRPV4, TSHZ1, TSPAN3, TSPAN33, TTC28, TTLL2, TUBB, TUBGCP3, TUSC3, U2AF1, U2AF2, U2SURP, UBA2, UBE2M, UBE2Q1, UBLCP1, UBOX5, UBR2, UCHL5, UFM1, UGCG, UGDH, UIMC1, UNC13A, UNC5C, USF1, USF2, USH2A, USP2, USP7, UTP11, UTP15, UTRN, VAC14, VANGL1, VANGL2, VAV3, VAX1, VCP, VDAC2, VIL1, VOPP1, VPS29, VSNL1, VWA2, WASF3, WASHC3, WBP11, WBP2NL, WDFY2, WDFY4, WDR1, WDR37, WDR59, WDR62, WDR72, WSB1, XBP1, XPNPEP1, XRCC4, XTBD1, YAP1, YLPM1, YPEL3, YWHAB, YWHAZ, ZBTB17, ZC3H14, ZC3H15, ZFAND5, ZFAND6, ZFHX4, ZFR2, ZMAT2, ZNF181, ZNF23, ZNF30, ZNF385A, ZNF451, ZNF521, ZNF536, ZNF706, ZNF804B, ZNF827, ZRANB2, ZRANB3, ZYX
Column: 41598_2024_77773_MOESM9_ESM.xlsx-all_genes_2-Unnamed_9

Paper: PMC11513024
